Paper: PMC13783661
Gene lists read by software from the paper's tables and supplementary files (Rummagene). Names were converted to human gene symbols, whatever the organism studied; row order is not kept.

Column: 13073_2026_1758_MOESM2_ESM.xlsx-Table_S2-1-Table_S2-1_Early-risk_gene_panel_with_fold-change_and_statistical_summary_from_spatial_differential_expression_analyses
Genes (30): RAB22A, REG4, AGR3, SCAMP2, NFKBIA, SPINK1, ZFP36, C12orf57, NES, MUC2, FOSL2, FGFRL1, KRT6A, PTPN13, NANS, MYL9, CMSS1, BGN, COX5A, PFDN4, TMPRSS2, SERF2, BCL10, CCL24, SPON1, DACH1, ARL14, AGR2, SYNPO, MCL1

Column: 13073_2026_1758_MOESM2_ESM.xlsx-Table_S3-Table_S3_Custom_Add-On_Gene_Panel_Supplementing_the_CosMx_1000-plex_Core_Panel
Genes (49): NES, MCL1, TMPRSS2, SLC35G6, COBLL1, NNMT, SYNPO, MUC2, BNIP3L, NANS, ADAM15, BCL10, PPP2R2B, NME2, REG4, NME6, AGR3, DDIT4, ARL14, FAM32A, LDHB, SERF2, RPLP0, CMSS1, MUC5B, CTSE, PTPN13, CYB5B, PRR15L, SFRP4, SCAMP2, GLCE, SPON1, ACP6, RPL36A, RAB22A, S100A11, TRAF3IP3, COX5A, OSBPL3, NFATC2, NNT, HSPD1, PTMA, FGFRL1, PFDN4, CCL24, NME3, RPS6

Column: 13073_2026_1758_MOESM2_ESM.xlsx-Table_S5-Unnamed_1
Genes (38): COL1A1, IL11, VEGFB, VEGFA, COL9A2, CCL15, CSF2, COL4A2, JAG1, PGF, CCL28, WNT11, CCL5, TNFSF14, CD40LG, HLA-DPB1, NPPC, DLL1, EFNA1, CXCL9, EFNA4, ICAM1, CXCL5, ICOSLG, THBS1, BMP4, MIF, EFNA5, WNT5B, FN1, SPP1, CXCL16, ICAM2, IL16, ANXA1, APP, CCL21, CXCL12

Column: 13073_2026_1758_MOESM2_ESM.xlsx-Table_S5-Unnamed_2
Genes (33): EPHB2, FZD7, ADGRE5, CXCR6, EPHA3, FLT1, CD36, CXCR1, ICOS, NOTCH1, CCR5, ACKR3, TNFRSF14, CXCR4, TNFRSF21, CCR10, LTBR, FPR1, FZD4, CD4, FZD3, CD44, CCR7, CCR1, CXCR3, FZD1, NPR2, NOTCH3, ADGRE2, ACKR4, FZD5, CD28, CXCR2

Column: 13073_2026_1758_MOESM2_ESM.xlsx-Table_S5-Unnamed_3
Genes (14): THBS1, TNFSF14, IL16, IL4, NPR2, MIF, APP, VEGFA, ICOS, CD40, IL6, CRYGC, SPP1, FN1
